Paper: PMC9386055
Gene lists read by software from the paper's tables and supplementary files (Rummagene). Names were converted to human gene symbols, whatever the organism studied; row order is not kept.

Column: Table_1.xlsx-S1-Table_S1_The_prognostic_values_of_10_CUGs_in_BLCA_patients
Caption: patients from GSE13507 of BLCA were included in this study. In Figure S1 and **Table S1**  Click here for additional data file
Genes (10): LIAS, LIPT1, DLD, MTF1, PDHA1, PDHB, FDX1, DLAT, GLS, CDKN2A

Column: Table_1.xlsx-S2-Table_S2_Prognostic_analysis_of_770_gene_clusters-associated_genes_with_a_univariate_Cox_regression_model
Caption: patients from GSE13507 of BLCA were included in this study. In Figure S1 and **Table S1**  Click here for additional data file
Genes (672): NEMF, HLA-DMB, RILP, GSN, RHOT2, COQ4, NDUFA1, FAM199X, CNKSR1, HDAC7, MAN1B1, ARRDC2, STK11, TRIM11, PRMT5, CNOT8, TSR2, TMEM259, SLC29A2, LRP8, UBE2K, ACLY, HSBP1L1, CCDC174, LUC7L, MT-CO3, EVC, STXBP2, IPO11, LAMC1, CHPF, APOL2, SORBS3, SNRNP35, ETV7, DHCR24, KCTD20, RMDN3, AGPS, SEC31A, HDLBP, PHF1, PIGS, BCAS1, SPINT1, SRP68, RPL32, PPP1R35, GLCE, PSMD1, VCL, ACAP1, MMS19, ZNF296, DGUOK, MTPN, RTL8C, PCF11, SIPA1L2, RDX, HSCB, TNFRSF12A, TUBA1B, GAR1, SLC12A2, SCRN2, NUDT4, TMEM109, HDAC10, PPP1R11, DDX21, AHNAK, SSRP1, BCKDHB, KDSR, PCMTD1, KRTCAP2, KIF16B, SAT2, IDH1, CDK2AP2, DPH7, MAFG, SMC2, RAB24, EXOC5, GPR108, BCL9L, WDR1, CMTM8, CEP89, TFEB, EIF2AK4, COX14, CDC42EP5, TBC1D10C, ACVR1B, LCK, SNX2, SNRNP70, SELENOO, LURAP1L, NDE1, TMEM50B, SPOPL, GSDMD, HLA-E, SLC67A2, ATP6V1A, PEX16, CSGALNACT2, MYL5, MFSD11, AKAP12, ATG4B, PIK3C2B, ADIPOR2, XPOT, ITGB1, EPN2, FKBP10, UBL5, MTSS1, SERPINI1, KYNU, YTHDC1, RBCK1, CTNND1, ATP1A1, EPOR, P4HB, SCX, ETF1, EIF4A3, SLC49A4, DARS2, TMEM243, CAST, SLC25A15, RPP21, ANKRD13D, NUCKS1, C2CD5, NELL2, CELSR1, ALKBH7, GAB2, AHCY, C6orf136, ZBTB17, PRKD2, U2AF1L4, NQO1, RPAP1, KLHL24, LDOC1, UTP18, RNF113A, PET100, MTMR14, SHFL, DCAF16, IRF3, UBXN4, AKAP8L, BUD23, MECOM, IGF2R, COL4A1, TADA3, ZKSCAN1, TSLIG3C, MPZL1, TCIRG1, SAMD8, DYM, HSPG2, LCAT, TGFBR2, CD93, CKAP4, ATF6, TKT, CRTC2, ALS2CL, PSME1, EIF4G1, CLK2, GEMIN8, DNAJB2, TACC1, HLA-C, ASPM, STARD4, DDX10, SMAD1, MOB1A, CHPF2, TRAFD1, RPL28, SCD, DXO, LDLR, STIM1, CEP20, PPP2CB, MTCL2, COL16A1, ISLR, AGAP3, WASHC1, ABTB3, BEND5, NEIL1, ZNF692, CBR4, EVA1B, HLA-DPA1, RHPN1, STT3A, PLXNB1, SH3GLB2, NID2, FBXO46, MTMR2, POF1B, CSAD, APLP2, USF1, ADCY3, RNF40, LSS, VPS9D1, MAT2B, DDA1, RXYLT1, PTPN6, AMOTL1, BARX2, PRR3, APEX2, SKAP1, SRP54, KPNA2, SMDT1, LCOR, ZNF513, P3H4, RAB4B, ADIPOR1, HLA-DQA1, PCED1A, ATP8B1, SS18L2, HOMER3, HIPK3, GLI4, AGFG1, PARP4, GOLGA8B, PGD, PARP10, SPG7, SH2D3A, GSDMB, WWTR1, SVIL, METAP1, MAP2K1, PAQR6, RDH10, PPP2R3B, ZNF486, DAZAP2, TMOD3, VHL, EFEMP2, HSH2D, VKORC1, ADAM17, NT5C3B, KITLG, CNOT6L, LSM8, CEP85, CLTC, PSME2, PPP3CB, TPRKB, TXNRD1, USP5, NEDD4, ALDH3A2, PNKP, SPAG9, PRKAR2A, GOLGA8A, TOX4, ATP2B4, ZNF770, IL15RA, CTSS, PPFIBP1, CDC73, TPD52L1, PRKCI, FAM32A, SUFU, H2AC20, SPINK1, HEXD, IL32, STAT5A, SLCO3A1, FCHSD1, RPP25L, CRYBG3, RAD9A, ME1, MOB1B, TAP2, MAN2A1, ORMDL3, PRDX1, SETD3, ABHD17B, OFD1, CDK5RAP3, SERINC1, HLA-B, RBBP5, CD2, RHEX, EIF3J, IQGAP1, P3H1, VCF2, FOXM1, AGER, IP6K2, SFXN1, GPR157, SUGP1, PODNL1, POGLUT3, PXDN, ACVR1, FASN, RPL37, BATF, FOXA1, CAVIN3, USF2, ZRSR2, ADSL, ATIC, CD3D, HLA-DMA, ACADVL, RPL9, CCL17, PTCD3, RANBP3, YIF1A, BBLN, PPP1R16A, CACFD1, SACM1L, CLEC11A, WDR45, SNX14, PEX2, CNIH1, RO60, ABHD17A, YJU2, SLC31A1, CTU1, ATOSA, SNAPC2, DAG1, TNFRSF14, CNTN1, PRNP, SACK1B, ARCN1, STX5, FECH, HOXB7, GMFG, ESF1, STAP2, IMPDH1, ISG20, CSNK2B, CLMB, PIN4, SMPD1, TSC22D4, FHL3, AP1AR, SLAMF7, NCAPD2, COPZ2, SEM1, HYI, UBTD1, SLC24A3, ERCC5, BCS1L, TYW3, DDB1, TAPBP, CLIP1, SEC24C, MGAT5, GPBP1, PRP4K, DEF6, RECQL, GEMIN7, QTRT1, CDK9, B3GALNT2, PGAM1, ICMT, ZNF737, FGD5, RCOR1, ZCCHC7, ENDOD1, PHF11, NME3, CLASRP, C3orf62, FAM193B, HSD17B4, SLITRK6, MAOA, DIPK1A, FLAD1, GANAB, UNC93B1, LMAN1, MLPH, DELE1, PSMB9, C1orf159, NPM1, CD7, WLS, TLE5, CERCAM, CIITA, SIGIRR, CCDC159, SH2D2A, LIMCH1, BRMS1L, GABRA3, CTHRC1, BUB1B, P3H3, IL4I1, DAZAP1, SP140L, EPRS1, YJEFN3, YJU2B, MRPS26, GGA1, CACNB3, TBKBP1, SCRN1, ERVMER34-1, TMC7, STRAP, SLC75A1, MOV10, ARFIP1, PSMB8, CSE1L, TMX2, HLA-DRA, RESF1, SLC25A29, UCHL5, APOL1, FABP6, SIRT6, RSRC2, EMILIN2, GALK1, WNK1, SH3D19, ABHD17C, TRPT1, PCDHGC3, SERBP1, TMEM164, DDX17, NUCLEOLIN, CARM1, RBIS, CD2AP, DDX46, HLA-F, IRF1, SUZ12, DMAP1, MYPOP, DPM3, MAML2, CTNNB1, PRMT6, NR2F6, CHSY1, PSMB10, NSUN5, PRKRIP1, PPWD1, PNRC2, AGL, POLR1H, CD3E, PDIA6, CD74, UBD, JAG1, ANKRA2, SCAMP2, GEMIN5, SMIM15, TMC8, P2RY11, MIER2, GJA1, RP2, PDE5A, WDR83, RELL1, ORMDL1, NLN, YBEY, ERC1, ZNF394, LGALS2, BNC1, ATP6V0B, TASP1, KRT4, CAPG, LMTK2, SLC45A3, PCED1B, HAUS2, RASA1, VDAC2, AARS1, THBS3, RBM6, ESD, ME3, SLC27A2, A2ML1, IPO9, TNFRSF25, EMC1, ZC3HAV1L, OGFR, GCLM, IDUA, APP, ZNF561, COL4A2, NOP53, ZNF784, EFTUD2, EXOC1, ZFAND1, EDNRA, TEX2, PARD3, OGFOD1, NR2F2, KCTD3, ZNF444, TYK2, ABTB1, IARS2, PRPF8, ERI3, ZBTB48, ZKSCAN8, CCNL2, HDHD3, HYOU1, CDK10, KPNA6, COX7B, POLR2H, ANLN, MAGIX, LGALS1, CYFIP1, TSPAN14, INKA1, UBA7, ARHGAP21, HOXB5, GPSM3, ZW10, ARFGEF3, TRAF1, RPL34, RNF44, FBXO44, AFF1, NDUFA3, MORF4L1, TMEM134, SRP9, LGALS9, B3GAT3, NAMPT, NOTCH3, SEC24D, MRFAP1L1, TRAPPC14, NDUFS3, MTIF3, TSPO, DLX3, NID1, ADCK5, SORT1, ZNF524, AEBP1, SLC2A1, ASAP1, CCDC24, ABCE1, SLTM, EXTL3, ALG1, RNF26, SERPINB6, PPL, DTX4, NXPH4, RNF166, SUPT16H, FOXJ2, GIGYF1, PRR11, PFKM, PGF, DTD2, ITFG1, S1PR4, CORO1B, PFDN6, ANKRD10, GRIPAP1, SEC23A, INO80B, CLEC2D, MT-CO2, TP53I13, UBE2N, MIGA2, HLA-A
